Paper: PMC4508918
Gene lists read by software from the paper's tables and supplementary files (Rummagene). Names were converted to human gene symbols, whatever the organism studied; row order is not kept.

Column: srep12376.nxml--Gene
Caption: for a role in various health-related phenotypes based on previous selection and association studies (**Table 2**)  Genes in ancestry-enriched regions and their associated traitsADCY3ATMBCHECASP8CD226HLA-BMANBAMAPK10MICANANOS3NFKB1SF3B4SLC24A5SLC44A2ULBP1USP32
Genes (16): SF3B4, CD226, NANOS3, HLA-B, ATM, SLC44A2, ADCY3, CASP8, USP32, ULBP1, BCHE, NFKB1, MANBA, MAPK10, SLC24A5, MICA
